Source: Rummagene, which extracts columns of genes from supplementary tables. Genes are given as human symbols even where the study used another organism, and not in the table's order.

Genes (565): SMARCB1, TLR3, DOCK2, GSTA4, SECTM1, RASGRP3, GRPR, TBX2, KLHDC7A, DUSP16, IDO1, KRT17, FAM171A1, CIMAP1C, SERPING1, ANTXR2, CHRNA4, ARMH1, IRF1, TNFSF14, APOL1, SELPLG, MUC16, NAPEPLD, SPRY4, MX1, PLK5, TRIB2, RSAD2, NID2, NRG1, SLC3A1, CSAG3, TLR4, TENM2, SPMIP8, ENTPD1, BTBD16, IRS1, IRAG1, MAPK8IP2, ESR1, PDCD1LG2, TMEM238L, FGFR2, PHOSPHO1, TNFRSF21, KLK8, ULBP1, VPS11, RNASE4, PSG9, THEM5, TGM2, TCP11L2, CFAP57, CIMAP1B, BEND3, MEOX1, LRRC32, PDZD7, TECTA, TRANK1, STK17A, PSAT1, ST6GALNAC2, HSFX1, FAM216A, MYB, PSORS1C1, SPINK6, MRO, MARCKSL1, SULF1, UBE2L6, ETV1, TRIM31, ANO2, SLC22A31, GNG11, ABCA10, SRRM4, FOSL1, ANKRD33B, C20orf141, CEP295NL, IL1R1, MYEOV, ID2, SLC1A3, SOX4, TNFRSF10C, ZNF22, CACNA1H, ZNF429, TCN1, GOLGA8N, MAP2, HTR3E, KRT16, APOBEC3H, ETV5, MACROD2, CD274, KCNJ16, SLC51B, ANKFN1, SV2B, NFKBIB, GBP2, GDPD5, SPRED1, CALML6, CLDN1, RORC, CCDC177, C14orf132, ZNFX1, IPO4, CFH, AQP7, INSL4, CA12, CSAG2, ADAMTS14, USH1C, BATF3, PRCD, RENBP, OVOL1, SLC2A12, GCNT3, LRIG1, CMTM3, HHIPL2, DAW1, GBP1, ACTN2, PHGDH, SLCO5A1, CALHM2, LY6D, SPRED2, ADORA1, CACNB2, PMEPA1, SPMAP2, RASSF6, ENPP1, A2M, RASL10B, NTF4, SLC18A2, IFIT3, CFAP74, KLK5, RXRG, PLA2G4C, FAM222A, VWF, TMEM140, PRRG2, CHRD, NPY4R2, AMIGO2, MMP28, GPR19, PRXL2B, CDH15, AKR1B10, FRAS1, CPNE2, FCGR2A, TRIB3, ART5, LOC102724877, OLFML1, KCP, RCOR2, SSC5D, CNTD1, SLC23A1, FHAD1, FGF17, APOL3, GPR146, PDZD9, SEC16B, KLHDC1, PTCHD4, SLC1A5, HERC6, BPIFB1, GSN, ADM, STC2, TTLL6, RASD1, DHX58, NPAS2, WDR97, H2BC26, P2RY4, TRAPPC3L, LOC107985915, SHC4, SLC6A19, PKD2L1, GPR3, CGB7, SCIN, PSG4, CCL5, RTP4, SLC15A3, DLX3, DUSP8, KLHL3, H1-4, MED12L, POF1B, ATL1, CDH3, EVI2B, THPO, F2RL2, RASL11A, HMGCLL1, KLK7, PSG5, ELOVL3, MYC, C1S, H3C3, PATL2, ARHGEF37, E2F5, CTSS, OASL, SERPINE2, GFY, INPP4B, SPNS2, PSD2, PRPH, ADGRG3, SLC2A13, ABCA1, CFAP69, DUSP4, NCCRP1, SOD2, ETNPPL, H2AC21, SORBS2, GPT, ATP6V1B1, RAPGEF3, MAL, TMEM40, PALM3, CRMP1, KLK10, SLC19A1, IFI27, ALPI, PAK3, APOD, APLN, CYP2E1, GRIP2, EEF1AKMT1, P2RX3, AQP5, VIT, MMP23B, PLPP7, IFI44, C10orf90, CDK5R1, APOBR, MUC13, SMIM24, TRABD2B, NHERF4, PSPH, CAPN3, PLA1A, DUSP6, MYLK3, DHH, ART1, ZG16, PLEK2, SHC3, ISG15, FYB1, C1R, GAGE1, DLG2, HPCAL4, MYH15, IFI44L, TFPI2, ESRRG, NANOS1, ITGAX, PTPRH, CCN2, MAP3K15, RASGRP1, OLFML2B, CGA, CCL28, PRR15, BMF, ABHD16B, SLC25A34, CD7, UNC5B, ENC1, KREMEN1, HACD4, ABCA13, FSTL4, OAS2, ACTA2, CIITA, IGFN1, ARHGAP24, TRIM22, XAF1, CD177, SP6, ITIH4, ASB14, SAA2, CNGA3, C16orf54, DACT1, LRRC8C, CLIP3, RERG, BATF2, CSF2RA, TAPBPL, TLR1, UBA7, CENPV, FRMPD2, CPM, CCDC80, SH3RF3, CP, CSAG1, DAPP1, NMNAT2, SLC16A2, ARTN, CBS, FAXC, SLC8A1, ADAP1, GUCY1A2, GPR37L1, TRIML2, HMCN1, SAMD9L, MT4, PDZK1IP1, CYGB, PLXDC1, SHC2, FJX1, DOCK8, TRPM6, DOCK4, SERPINA1, PLCG2, MX2, IFI6, IL6, HLA-B, CRYAB, LOC107987025, RPL39, PDZK1, FXYD3, DISP1, TNFSF15, TMC7, ODAD1, DCN, CAPS2, FOXN1, SHMT2, H2AC16, CDC42BPG, LOC107983962, IGFBP6, RARB, GPNMB, RORA, ANKS1B, BMP5, RIGI, GPR143, VAV3, APBB1IP, GAGE12H, TOX2, PGM5, ADAM20, PTPRQ, PLB1, LRRC38, ANGPTL4, CLTRN, SH2D3C, MYO15B, ACE2, INHBE, POU2F3, IL40, NCF2, BDKRB2, PLCH1, EPHA1, LOC400499, REC8, NR2E3, C1orf116, ZC3HAV1, H3C2, GBP3, ARHGAP30, CDH1, ENTREP3, IFITM1, ODC1, PKD1L2, TVP23A, NPY4R, POU3F2, USP2, IRF9, PLAAT4, TP53INP1, PHLDA1, CCL22, EPN3, BTC, RUNX2, IL32, SPOCK1, KMO, CLVS1, CPED1, SSC4D, VEPH1, VTN, CHAC1, TTC39B, ADM2, YTHDC1, HSD17B13, ADHFE1, ABCG1, ETV4, VILL, RIC3, LCE5A, MYBPC3, MCMDC2, ABCA8, NT5DC2, NFE2, COL17A1, HSD17B14, TEX14, H1-6, H1-3, TTYH2, ATP8B4, PDZD2, GUCY2D, CLK2, PRSS33, CHRM3, CCDC149, ISG20, FBXO32, MMP19, CHST6, SLC4A5, PCSK6, IL17REL, C15orf62, KCNJ12, KIAA0513, SMIM22, NCALD, IL1RAPL2, MVP, KLF8, RGS17, IL17RD, CNGB1, CLIC5, ASNS, THSD4, NKPD1, LOC105371932, RP1L1, PRKG1, RYR2, DDX60, HSD11B2, GPR21, ZNF197, INSYN2B, PRR7, GPR87, ADRA1B, NKX6-2, ETV7, SPINK1, MYO16, BCL2L15, LBH, WNT11, CRABP2, CTXN1, RIPOR2, SYCE1L, DDX60L, CKMT1A, RXFP1, CNTFR, UNC5CL, NECTIN4, ACTL8, RARRES1, IL12RB1, OTOF, PLAAT2, LOC107987288, KLK6, AKR1C4, TXNIP, MDK, GHRL, SOBP, NPHS1, SH3PXD2B, MUC17, MYCL, BEND7, CALHM5, MYL11, ARNT2, STEAP4, BTG2, ASPA, IL7R
Column: mmc2.xlsx-sheet1-AccID
Caption: than 2-fold of 744 genes, whereas 224 genes presented more than 2-fold decreased abundance (**Table S1**)  Table S1. The Differential mRNA Profiles after LINC00675 Overexpression

Paper: PMC7595884
